Paper: PMC2975445
Source: Rummagene, which extracts columns of genes from supplementary tables. Genes are given as human symbols even where the study used another organism, and not in the table's order.

Column: evq061.nxml--Gene_Symbol
Caption: genes (21%) showed evidence for selection in the PAML analysis (LRT, P < 0.05, **table 1**)  Genes with Data from At Least Three Bird Species that Were Identified as Targets of Positive SelectionBLB2 (MHCIIB)BF2 (MHCI)B-NKIL1BMX1IFNGCD9B2MCD44PIK3AP1
Genes (7): CD44, IL1B, PIK3AP1, B2M, MX1, CD9, IFNG
